Source: Rummagene, which extracts columns of genes from supplementary tables. Genes are given as human symbols even where the study used another organism, and not in the table's order.

Genes (5): CCR4, CCR7, CD99, ICAM1, PTGS2
Column: koni-05-07-1182278.nxml--Molecule_involved_in_cell_migration
Caption: has been focused on the elucidation of mechanism of tumor cells interaction with LECs (**Table 1**)  Molecules potentially involved in tumor cells trafficking through the lymphatic vesselsCCR7CCR4ICAM-1COX-2CD99

Paper: PMC5006909
